Paper: PMC10604210
Gene lists read by software from the paper's tables and supplementary files (Rummagene). Names were converted to human gene symbols, whatever the organism studied; row order is not kept.

Column: biomimetics-08-00462.nxml--Problem
Caption: in the CEC2020 test function suite competition [36]. Based on the results presented in **Table 5**  Comparison results of algorithms on CEC 2020 (20D)F1F2F3F4F5F6F7F8F9F10(+/−/=)
Genes (8): F8 ATP5PF F7 F2 F9 F5 F3 F10
